Gene lists read by software from the paper's tables and supplementary files (Rummagene). Names were converted to human gene symbols, whatever the organism studied; row order is not kept.

Genes (10): ADCY1, ADCY4, ADCY6, ADCY7, ADCY8, GLOD4, PSMA2, PSMA3, PSMA4, PSMB1
Column: CAM4-12-9313-s001.xlsx-Tabelle1-Supplementary_Table_1_Next-generation_sequencing_information_of_generated_repertoires
Caption: similarity, mutated (M): less than 98% similarity. Read depths information is included in Table **S1**  Table S 1:  Click here for additional data file

Genes (14): ADCY1, ADCY2, ADCY3, ADCY4, ADCY5, ADCY6, ADCY7, ADCY8, ADCY9, GLOD4, PSMA2, PSMA3, PSMA4, PSMB1
Column: CAM4-12-9313.nxml--Case_number
Caption: the respective V‐D‐J rearrangement of the malignant clone's B‐cell receptor. Of 19 available samples, 1**3**  V‐D‐J gene rearrangements of the malignant lymphoma clonotypes of unilateral cases. The mutation status reflects the number of mutations within the IGHV nucleotide sequence from the closest germline sequence. Unmutated (UM): more than 98% similarity, mutated (M): less than 98% similarity. Read depths information is included in Table S1HC1HC2HC3HC4HC5HC6HC7HC8HC9HC10AC1AC2AC3AC4AC5AC6AC7AC8AC9AC10AC11AC12AC13AC14AC15AC16AC17

Paper: PMC10166887
